Paper: PMC4279780
Gene lists read by software from the paper's tables and supplementary files (Rummagene). Names were converted to human gene symbols, whatever the organism studied; row order is not kept.

Column: supp_jiu446_jiu446supp_table3.docx-0-Gene_symbol
Caption: Supplementary Data
Genes (99): IGSF22, RCN1, USH1C, SAA4, C11orf58, TCP11L1, INSC, DBX1, CALCB, PTPN5, PDE3B, NAV2, USP47, PSMA1, TPH1, MRGPRX2, SLC17A6, KCNJ11, UEVLD, ELP4, LDHA, MRGPRX1, BMAL1, KCNC1, PIK3C2A, ZDHHC13, SAA1, MYOD1, ANO3, LUZP2, EIF3M, METTL15, COPB1, SAA2-SAA4, NUCB2, TEAD1, OTOG, CCDC34, QSER1, LDHAL6A, CCDC73, MRGPRX3, PARVA, FAR1, WT1, NELL1, IMMP1L, PLEKHA7, PAX6, GAS2, TSG101, LIN7C, LDHC, BDNF, MRGPRX4, KCNA4, MISFA, ABCC8, ANO5, FANCF, KIF18A, MICAL2, PRMT3, FSHB, SLC6A5, DEPDC7, RRAS2, PTH, SOX6, SPTY2D1, TMEM86A, FIBIN, E2F8, SVIP, SLC5A12, RASSF10, SAA2, BTBD10, RPS13, ARL14EP, DKK3, DNAJC24, PRRG4, CALCA, BBOX1, HPS5, CYP2R1, MUC15, CSRP3, HTATIP2, SAAL1, NCR3LG1, DCDC1, LGR4, SERGEF, MPPED2, GTF2H1, SPON1, CCDC179
